Paper: PMC12801420
Gene lists read by software from the paper's tables and supplementary files (Rummagene). Names were converted to human gene symbols, whatever the organism studied; row order is not kept.

Column: 12886_2025_Article_4563.nxml-Table_5-Gene
Genes (12): ALPK1, CACNA1F, FBN1, FZD4, GRM6, P3H2, PDE6C, RP1, RPGR, SAG, SCO2, TTLL5
